Paper: PMC11868254
Gene lists read by software from the paper's tables and supplementary files (Rummagene). Names were converted to human gene symbols, whatever the organism studied; row order is not kept.

Column: 277_2025_6232_MOESM1_ESM.docx-0-Gene
Genes (18): KIT, PTPN11, TP53, FLT3, NRAS, DNMT3A, TET2, NPM1, CALR, IDH2, SRSF2, RUNX1, EZH2, SF3B1, CEBPA, CSF3R, ASXL1, ZRSR2

Column: 277_2025_6232_MOESM1_ESM.docx-1-Gene
Genes (10): TET2, DNMT3A, MPL, CSF3R, ASXL1, JAK2, SF3B1, SRSF2, RUNX1, NRAS
